Gene lists read by software from the paper's tables and supplementary files (Rummagene). Names were converted to human gene symbols, whatever the organism studied; row order is not kept.

Genes (16): BMAL1, CIART, CLOCK, CRY1, CRY2, DBP, NPAS2, NR1D1, NR1D2, PER1, PER2, PER3, RORA, RORB, RORC, TIMELESS
Column: media-2.xlsx-Table_S5-Gene_Symbol
Caption: 187 (1%) that were circadian in at least one tissue (non-adjusted P ≤ 0.05; **Table S1**)

Genes (253): ADARB1, ADCY5, AGAP1, AK5, ALKBH3, ANAPC4, ANKFN1, ANP32E, AP2B1, APOE, ARHGAP1, ARHGAP10, ARHGAP15, ARID2, ASB7, ASCC3, ASXL3, ATP1B2, ATP2B2, ATP8A1, ATXN7L2, B3GAT1, BANK1, BCAP29, BCL2, BEGAIN, BICC1, BLTP3A, BRSK2, BTBD9, CA10, CADM2, CALN1, CAMKMT, CBX1, CCDC148, CHCHD3, CNIH2, CNKSR2, CNNM2, CNTN4, CNTN5, CPNE8, CRIM1, CSMD1, CSMD3, CUX1, DAB1, DCC, DDI2, DEDD2, DENND1A, DGKG, DGKI, DIAPH3, DLG2, DNAH11, DRD3, EFCAB8, EFNA5, EIF4G3, EP300, ERC2, ESYT3, EXD3, EXOC4, EYA4, FAM185A, FAM193A, FAM222B, FBXL13, FBXL17, FES, FIBCD1, FNBP4, FOXP2, FTO, FURIN, GBF1, GLIS3, GMCL1, GNAO1, GNG7, GPC6, GRB10, GRIA1, GRM5, HAPSTR1, HCK, HDAC4, HECW2, HS6ST3, IFT54, IGF2BP1, IL1RAPL1, IP6K2, ITPR3, KAZN, KCNQ5, KCNT2, KDM3B, KDM4B, KLF7, KLHDC8B, KSR2, LIN28B, LINGO1, LMOD1, LRRTM4, MACROD2, MADD, MAN1A2, MAP2, MAP2K1, MARCHF7, MDGA1, MECP2, MED12L, MED27, MED9, MEF2C, MEIS1, MEIS2, METTL16, MFSD1, MGAT5B, MLF2, MLLT10, MMRN1, MNT, MPPED2, MSI2, MSRB3, MTA3, MTRF1L, MYO16, MYO1H, NAB2, NAGA, NCEH1, NEGR1, NKAIN2, NMT1, NOL4, NPAS3, NRG1, NRXN1, NXPH1, OLFM4, ORAI2, PABPC1L, PACRG, PAFAH1B1, PAM, PAX5, PC, PCCB, PCDH1, PCDH9, PCSK2, PCYOX1, PDE10A, PDE1C, PDE2A, PDE4B, PHACTR1, PHF2, PIK3C2A, PITPNC1, PLCH1, PLCL1, PML, POC5, PPM1L, PRDM15, PREPL, PRKRIP1, PRPF3, PTPRD, PUM1, QSOX2, R3HDM2, RAB6A, RABGAP1L, RASD1, RASGRF2, RBFOX1, RBM19, RBM4B, RBM6, RC3H2, RERE, RGL1, RGS16, RGS7BP, RHBDL3, RNASEL, RNF10, ROBO2, RREB1, RTN4RL1, SACK1B, SALL1, SAMD5, SCN8A, SDK1, SEC11C, SEMA3F, SEMA6D, SERPINC1, SGSM2, SHISA6, SKAP1, SKOR2, SLC35B4, SLC39A8, SLC44A2, SMG6, SNX29, SOAT1, SOX5, ST18, STAU1, STX4, SYT14, TANC2, TCF12, TCF4, TEX29, TFEC, TGFBI, TMCO4, TMEM108, TMEM219, TNRC6B, TRPC7, TRPS1, TTC28, UBE2E2, UBR5, UNC5D, USP34, USP7, VRK2, VWA8, WDR90, ZBTB16, ZBTB37, ZCCHC2, ZCCHC7, ZMIZ2, ZMYND8, ZNF784
Column: media-2.xlsx-Table_S10-Name
Caption: 187 (1%) that were circadian in at least one tissue (non-adjusted P ≤ 0.05; **Table S1**)

Genes (62): ADCYAP1, ADM, AVP, CALCA, CALCB, CARTPT, CCK, CRH, GAL, GALP, GAST, GCG, GH1, GHRH, GHRL, GIP, GNRH1, GRP, HAMP, HCRT, IAPP, IGF2, INS, INSL4, INSL5, LEP, MLN, NMB, NMU, NPB, NPFF, NPPB, NPPC, NPW, NPY, NTS, OXT, PDYN, PENK, PMCH, POMC, PPY, PRLH, PROK2, PTH, PTHLH, PYY, RLN1, RLN2, RLN3, SCT, SST, TAC1, TAC3, TAC4, TRH, UCN, UCN2, UCN3, UTS2, UTS2B, VIP
Column: media-2.xlsx-Table_S15-Gene_Symbol
Caption: 187 (1%) that were circadian in at least one tissue (non-adjusted P ≤ 0.05; **Table S1**)

Genes (50): ABCB1, ABCG2, ADGRF5, ADGRV1, APOLD1, AQP4, BMPR1B, CAVIN2, CCL3, CCL3L3, CCL4, CD34, CD74, CLDN11, CNDP1, CNR1, ENPP2, ERMN, ETNPPL, FOLH1, GABRA1, GABRB2, GABRG2, GAD1, GAD2, GJA1, GJB6, GPR183, IFI27, ITGAX, MOBP, MSR1, OLR1, OPALIN, PLP1, RELN, RGS1, RGS5, RYR3, SLC1A2, SLC4A4, SLCO1C1, STMN2, SYNPR, SYT1, TF, TGM2, TM4SF1, UGT8, VIP
Column: media-2.xlsx-Table_S16-Gene_Symbol
Caption: 187 (1%) that were circadian in at least one tissue (non-adjusted P ≤ 0.05; **Table S1**)

Paper: PMC7941615
